Paper: PMC12184495
Source: Rummagene, which extracts columns of genes from supplementary tables. Genes are given as human symbols even where the study used another organism, and not in the table's order.

Column: pnas.2415071122.sd01.xlsx-Metadata_Table-Unnamed_3
Genes (625): GFI1, SRSF5, KIF1C, ZBTB33, SP1, CBFB, CDC40, NIP7, NR2C2, AKT1, RPS3A, ETV4, RUNX2, DECR1, NGFR, AKAP8L, STAT6, RTF1, MXI1, AGO3, GATA2, LSM3, NNT, WRN, PKM, RNF43, DHX30, PHF8, RECQL, PPIG, ZNF503, MAK16, RBM39, RNF40, RBM17, HNRNPM, HES1, BCLAF1, HHEX, CEBPA, DLX1, SNW1, MTREX, SLTM, BACC1, LBR, GTF2F1, FASTKD4, NOLC1, NR0B1, HMGA1, SRP68, MAGOH, TFEB, PRKCB, SPI1, ALDH1A1, DROSHA, HOXB9, NUFIP2, KDM6B, DSCC1, RPS6KB1, NMU, ABCF1, NCOA2, CDK7, PTGER3, TLE2, FUS, RBM47, EIF3A, EIF4G2, HNRNPF, HNRNPH1, MAGOHB, PUM1, CCAR1, U2AF2, APOBEC3C, CPEB4, STAT2, SUPV3L1, ERF, MEIS2, PCBP1, SUN1, ATF3, CIRBP, AUH, RPS3, ZFX, SMN1, ETV6, FXR1, TAF15, PRPF6, SSB, SRSF4, ILF3, DDX1, BOP1, HDAC8, NFE2L2, ZC3H11A, EXOSC5, CHD1, OVOL1, KHDRBS1, LMO2, MELK, PARN, NR1I3, IGF2BP3, PSMD13, MED25, DGCR8, UTP18, DNAJC21, SUB1, KDM1A, HMGCR, KRTAP10-6, CDK9, EFTUD2, SND1, RGS18, QKI, PAX9, RUNX1, RHAG, MAFG, PAPOLA, HNRNPA1, SART3, ZMIZ1, CSTF2T, CPSF3, UBE2L3, BPIFB3, BRD4, CTBP1, PDXK, HLTF, TCF3, ZNF180, PNPT1, RAF1, HNRNPA2B1, NOL12, TEAD2, RBM14, KRIT1, SDAD1, STIP1, BAD, PPIL4, INS, SUCLG1, MRFAP1L2, TP53, HNF1A, NPM1, FOXM1, SUZ12, LIMA1, ACO1, HSF1, CELSR2, RRP9, FOXK2, MXD3, CDK13, EXOSC9, HMGN2, KHSRP, ZNF143, VIRMA, FUBP3, UGT2B17, TCP1, ZNF622, ZC3H8, SUGP2, HNRNPU, LMNB1, GRSF1, AKAP1, DDX19B, DDX3X, ARID3A, CALR, TGM2, HNRNPD, MOV10, XRCC5, AIMP2, CSTF2, DAZAP1, RPS6KB2, UBE3A, RASSF2, ONECUT2, MLKL, NKX2-5, CDX2, BPTF, TRIM56, ASCC1, PPP1R11, ZAP70, SF1, TCF12, MYO1C, ARID5B, MSI2, SPRR5, SEPHS1, RPLP0, TRIM28, TRA2A, CCND1, EIF3H, BEX4, HMGB2, CHKA, ERBB2, SIX5, TCF7, RBFOX2, KMT2C, CDK12, G3BP1, IGF2BP2, SAP130, CPSF6, MTPAP, NFKBIA, RNF20, DDX21, HOXB4, RBM27, GRWD1, ESRRA, HDGF, EIF2S2, YBX3, SOX2, PPARGC1B, CDAN1, SF3A3, YTHDC2, COP1, YBX1, BPIFB6, CITED2, IKBKB, TMPRSS11B, ETF1, CHERP, TBX2, EIF3L, TRNAU1AP, CPSF7, PRMT5, RELA, EZH2, EGR1, ABL1, ATP1B3, HOXC6, POLR2D, FLI1, ZRANB2, PELO, SOX11, RPL23A, SRC, BEGAIN, HNRNPAB, USF1, PSIP1, RPS5, EIF4G1, LPAR2, NHERF2, RO60, MAF1, MYB, CELF1, SBDS, RBM34, LIN28B, SLC25A37, GYPC, POLR2G, MAFK, ABL2, CKAP4, MYCN, BUD13, BMI1, SFRP2, IRF4, XRCC6, MAPK3, WTAP, LSM11, SNRNP70, PHF6, TCF7L1, NSUN2, UPF2, DDX54, NR2F2, THAP1, CCM2, SRSF1, FTO, EIF4A3, TUT7, TUFM, NFIB, EXOC7, CCAR2, GATA3, TFRC, NFYA, TENT4A, LYL1, SRRM1, FMR1, NUP35, RPS2, EWSR1, PTBP1, ILF2, SAFB, KAT2B, TRA2B, PITX2, U2AF1, TP63, HMGN1, GNAS, HINFP, ZEB2, ELL2, CNOT3, NR1D1, WDR3, DDX6, PPP1R8, PRPF8, NFX1, RBM15, SUN2, HDAC1, GLIS3, E2F6, SYNCRIP, XPO5, NANOG, ALOX5, CHD7, DDX47, STK11, GEMIN5, SMNDC1, CD28, AGO2, HMBOX1, LARP4, SSRP1, GATA1, HDAC5, EIF2S1, RCC2, TEAD4, KRR1, HNRNPK, RAD21, HNRNPL, EIF4B, MAZ, MYC, SFPQ, SMAD5, NUSAP1, LEF1, MAPK1, ZNF800, INTS12, TIA1, NKRF, PDCD10, HDAC7, METAP2, NCBP2, RFX5, ZNF395, ADAR, ADARB1, MSI1, LMO1, JAK2, APOBEC3F, JUNB, KLF6, EZH1, SLIRP, IQANK1, PA2G4, STAT1, NELFE, BCCIP, HNRNPLL, FASTKD2, SMARCA4, RBM22, RACK1, FASTKD1, DDX55, TIAL1, SON, NAB2, HNRNPUL1, HNRNPC, OMA1, TCF4, HMGN3, RAVER1, BCL11B, UCHL5, MTOR, NANOGP8, DHX9, SAFB2, MED1, PITX1, PABPN1, CEBPZ, EED, RCOR1, HAND1, TENT4B, IGF1R, PUS1, RPS19, CHD2, EIF3D, ZNF384, PES1, SF3B4, ROR2, CDK10, NAA15, CD86, CCDC124, SRFBP1, APOBEC3G, PABPC1, DKC1, NRF1, PAX8, METTL3, NDP, DDX5, TAL1, MARK2, CTCF, FKBP4, IGF2BP1, GRHL2, RBPJ, AGGF1, U2SURP, SRSF9, FXR2, CNOT8, VRTN, AKAP8, SRSF3, NFYB, ESF1, TFIP11, NR4A1, PUF60, C9orf72, PCBP3, BHLHE40, KLF2, SNRNP200, GTF2B, PUM2, ZRANB1, NFATC1, SRPK2, HOXC4, EIF3G, SRRM4, GPKOW, DDX28, UPF1, DDX39B, FIP1L1, DDX27, RPS10, EIF4A1, RBM3, CNOT7, RBBP7, KLF17, DDX24, NSD3, AGO1, HSPD1, NF1, NFE2, LMNB2, RNF2, MBNL1, MTHFD1, KLF4, SLBP, ETV1, XRN2, BMPR2, ARID1A, PCBP2, G3BP2, ANKRD12, ERG, DPF2, NUDT21, GPD1, GLUL, WDR43, NFE2L1, DPPA5, APEX1, SETDB1, LARP7, MATR3, BUD31, ATP5F1C, TRIM71, EXOSC10, LSG1, STAT5A, E2F4, TUT4, SP2, DDX51, GLRX3, HNRNPA0, GLI1, SERBP1, TBL1XR1, EEF2, TARDBP, PICALM, MITF, TGM5, SUPT6H, VEZF1, SF3B1, TMEFF2, SALL4, DDX59, MAX, DELE1, UTP3, STAU1, E2F1, BACH1, SULT2B1, ETV2, USF2, CCNK, NFATC2, RBM25, SETD2, EIF2AK1, SRSF7, SRF, PTHLH, YAP1, HSPA5, TRIP6, EHF, TFDP1, AQR, FAM120A, TOX4, METTL14, RNPS1, ANLN, PRPF4, EDC4, AATF, BRCA1, RPAP3, SOX5, FOXC2, UNC5A, DNAJC2, CSNK1G3, CCNF, NONO, GDF6, UBTF, FOXF1, DDX52, JUND, PRP4K, LDB1, PPARGC1A, PABPC4, ADAM12, LMNA, FOXO1, AARS1, PROX1, NSD2

Column: pnas.2415071122.sd01.xlsx-Metadata_Table-Unnamed_8
Genes (25): C9orf72, BMPR2, TP53, GDF6, TUT7, MSI1, MCL1, TENT4B, ERG, INS, U2AF1, TENT4A, CD86, CD28, CDK13, TUT4, NF1, G3BP1, SRSF9, ERBB2, ADAR, ADARB1, METTL3, PCBP2, ALOX5
